Paper: PMC12767548
Gene lists read by software from the paper's tables and supplementary files (Rummagene). Names were converted to human gene symbols, whatever the organism studied; row order is not kept.

Column: nihms-2121957.nxml-TABLE_1-Marker_pg_mL
Genes (10): IL4 IL6 CXCL8 CX3CL1 CCL2 IL18 CXCL10 IL10 CXCL1 IL17A

Column: NIHMS2121957-supplement-Supp_table.docx-0-Supplementary_Table_S1_Primer_Sequences
Genes (12): ACAT2 FABP3 SLC16A1 CCL2 PLIN5 BDH1 IL6 GAPDH ACAT1 SLC27A1 CPT1B CD36
